Paper: PMC9868303
Source: Rummagene, which extracts columns of genes from supplementary tables. Genes are given as human symbols even where the study used another organism, and not in the table's order.

Column: fpubh-10-1082327.nxml--Unnamed_0; Table_1.docx-6-Unnamed_0
Caption: indicators of inflammation, coagulation, plaque stability and blood lipids were determined, as shown in **Table 3**  Effects of 6 kinds of drug on cardiovascular indicatorsIL-6TNF-αCRPFIBCD62PCD40LICAM-1NOET-1MMP-2MMP-9CHOTGHDL-CLDL-CAIP
Genes (10): AIP MMP9 CD40LG MMP2 IL6 TG ICAM1 SELP FBL CRP
